Gene lists read by software from the paper's tables and supplementary files (Rummagene). Names were converted to human gene symbols, whatever the organism studied; row order is not kept.

Genes (7): LZTS2, FHIT, PACS1, CHSY1, MX1, ALCAM, TESC
Column: biology-13-00245.nxml-Table_4-Gene; biology-13-00245.nxml-Table_2-Gene; biology-13-00245.nxml-Table_5-Gene; biology-13-00245.nxml-Table_6-Gene; biology-13-00245.nxml-Table_7-Gene; and 3 more

Genes (7): PARP9, SEC14L1, FNDC3B, TTC33, TESC, ALCAM, KRT8
Column: biology-13-00245.nxml-Table_11-Unnamed_1

Genes (9): PYCARD, TOLLIP, LIMD1, SPON2, SIGLEC1, PAM, LY6E, DYSF, DENND1B
Column: biology-13-00245.nxml-Table_13-Gene

Paper: PMC11048280
